Source: Rummagene, which extracts columns of genes from supplementary tables. Genes are given as human symbols even where the study used another organism, and not in the table's order.

Genes (5): GRIK1, GRIK2, GRIK3, GRIK4, GRIK5
Column: 41467_2021_21477_MOESM4_ESM.xlsx-Fig_S15-Unnamed_1

Paper: PMC7900242
